Paper: PMC6127515
Gene lists read by software from the paper's tables and supplementary files (Rummagene). Names were converted to human gene symbols, whatever the organism studied; row order is not kept.

Column: fnmol-11-00257.nxml--Variable
Caption: According to the ELISA results (Table **4**)  The plasma levels, Pearson correlation analyses with HAMD score, and ROC curves of the six proteins determined by ELISA tests in patients with PD with and without depressionPTPRZ1HLA-ANOTCH2LPALDHAGAPDH
Genes (6): LDHA, NOTCH2, HLA-A, LPA, GAPDH, PTPRZ1
